Paper: PMC3182267
Gene lists read by software from the paper's tables and supplementary files (Rummagene). Names were converted to human gene symbols, whatever the organism studied; row order is not kept.

Column: v1.xml-Table_1-Gene_symbol
Genes (15): CADPS2, THRA, STAP1, REN, ELF4, DNAH2, KDELR1, GNAL, CDC25A, RNF207, CDKN2AIP, POU4F2, ARHGAP29, CX3CL1, RD3
